Paper: PMC8837797
Gene lists read by software from the paper's tables and supplementary files (Rummagene). Names were converted to human gene symbols, whatever the organism studied; row order is not kept.

Column: 42003_2022_Article_3068.nxml--HGCN_symbol
Caption: Albeit the **2**  A list of the top 20 genes predicted from the AD-specific MPXgb modelAKNAFRRS1RAB40ASTARD3PIBF1TXNDC12SCGB3A1NDRG2CCNYFAM92BGRIN2CFOXP4SPOPIL17RELCRTAMTMEFF2BCO2LMO4LILRA3SLC44A2
Genes (20): PIBF1 IL17REL SCGB3A1 GRIN2C TMEFF2 CIBAR2 LMO4 CCNY NDRG2 FRRS1 RAB40A STARD3 AKNA SPOP SLC44A2 FOXP4 TXNDC12 LILRA3 BCO2 CRTAM
